Paper: PMC6081411 (part 1 of 3)
Source: Rummagene, which extracts columns of genes from supplementary tables. Genes are given as human symbols even where the study used another organism, and not in the table's order.

Column: 41598_2018_29992_MOESM5_ESM.xlsx-cluster1_vs_cluster3-Unnamed_7
Caption: or downregulated (down_1, down_2, and down_3) in each of the three clusters (Supplementary Table **S4**)  Table S4
Genes (1708): A3GALT2 A4GALT ABCA12 ABCA4 ABCC11 ABCC12 ABCC2 ABCC8 ABCC9 ABCD1 ABCG2 ABCG5 ABLIM3 ABO ACADSB ACAN ACOD1 ACOX2 ACOXL ACSL5 ACSL6 ACSM3 ACTA1 ACTBL2 ACTL6B ACTL8 ADAM11 ADAM22 ADAM9 ADAMDEC1 ADAMTS18 ADAMTS19 ADAMTS3 ADAMTS8 ADAMTSL4 ADAMTSL5 ADAP1 ADARB2 ADD2 ADGRB2 ADGRB3 ADGRD2 ADGRE1 ADGRE3 ADGRF4 ADGRG2 ADGRG5 ADGRL2 ADH4 ADORA1 ADRA1B ADRB2 AFP AGAP4 AGR2 AGT AGTR1 AGXT AHNAK2 AIM2 AIPL1 AK5 AKAP14 AKAP19 AKR1B10 AKR1B15 AKR1C2 AKT3 ALAS2 ALB ALDH1B1 ALDH3B1 ALDOB ALK ALKAL2 ALLC ALOX15 ALOX15B ALPP ALS2CL ALX3 AMDHD1 AMER2 AMZ1 ANGPTL7 ANKRD1 ANKRD29 ANKRD45 ANO2 ANPEP ANXA2 ANXA3 ANXA8 AOC1 APLP1 APOB APOBEC1 APOBEC3A APOBEC3B APOBEC3D APOBEC3F APOL1 APOL3 APOL5 APOL6 AQP1 AQP2 AQP3 AQP5 AQP6 AQP9 ARHGAP27 ARHGAP40 ARHGAP45 ARHGEF26 ARHGEF33 ARK2C ARL11 ARPC1B ARSH ARSL ART4 ARTN ASB11 ASB4 ASIC2 ASPG ASS1 ASTN2 ASXL3 ATCAY ATOH7 ATP10A ATP1A2 ATP1A4 ATP4B ATP6V1G2 ATP8B3 ATP8B4 ATRNL1 AVPR1B AZU1 B2M B3GALT1 B3GAT2 B4GALNT2 BARHL2 BARX1 BATF2 BCAS1 BCL11A BCL2 BCL2A1 BEND4 BEND5 BEX1 BHLHE22 BIRC3 BLACAT1 BMP5 BMP6 BNC1 BPIFB1 BPIFB2 BPIFB3 BRDT BRINP2 BRME1 BSN BST2 BTBD16 C10orf90 C11orf16 C11orf86 C12orf56 C14orf132 C16orf89 C1QTNF3 C1R C1S C1orf105 C1orf146 C1orf167 C1orf94 C2 C3 C3orf70 C3orf80 C4A C4B C4BPA C6orf15 C8orf89 CA10 CABCOCO1 CABP4 CABP7 CACHD1 CACNA1B CACNG1 CACNG4 CACNG8 CADM1 CALB2 CALCB CALML3 CALN1 CAMK2B CAMK2N2 CAPN6 CAPN8 CARD11 CARD18 CASP1 CASP14 CASP5 CATSPER1 CATSPERB CAVIN4 CCDC141 CCDC148 CCDC160 CCDC166 CCDC169-SOHLH2 CCDC177 CCDC3 CCDC62 CCDC68 CCDC78 CCL2 CCL20 CCL24 CCL28 CCL3 CCL3L3 CCL4 CCL4L1 CCL5 CCL7 CCL8 CCN4 CCNI2 CCNP CCR1 CCR2 CCR3 CCR6 CD19 CD22 CD244 CD274 CD300E CD38 CD7 CD79A CD79B CD80 CDC42EP5 CDH12 CDH16 CDH2 CDH22 CDH24 CDH3 CDH4 CDH7 CDH8 CDHR1 CDSN CDX1 CEACAM3 CEACAM4 CEACAM5 CEACAM6 CEACAM7 CECR2 CEND1 CENPV CERS3 CFAP210 CFAP276 CFAP43 CFAP46 CFAP57 CFAP65 CFAP74 CFAP91 CFB CHAD CHCT1 CHI3L1 CHI3L2 CHL1 CHN2 CHP2 CHRM3 CHRNA3 CHRNB2 CHRNE CHST15 CHST4 CHST8 CIB4 CIBAR2 CITED1 CLCA4 CLCN1 CLDN1 CLDN10 CLDN14 CLDN16 CLDN19 CLDN6 CLDN7 CLEC17A CLEC4E CLEC4G CLEC5A CLIC3 CLIC6 CLNK CLU CLUL1 CLVS1 CLVS2 CMKLR2 CMPK2 CMTM5 CNDP1 CNGB1 CNGB3 CNIH2 CNMD CNTN1 CNTN5 CNTNAP4 COCH COL11A1 COL23A1 COL4A6 COL6A1 COL6A2 COL6A5 COL9A1 COX6B2 COX7B2 COXFA4L3 CPN2 CPNE4 CPPED1 CPXM2 CPZ CRAT CRCT1 CREB3L3 CRIP1 CRIP3 CRYAB CRYBA2 CRYBA4 CRYM CSF1R CSF2RB CSF3R CSMD2 CSMD3 CSN2 CSPG5 CSRNP3 CST6 CT45A10 CTNNA2 CTNNA3 CTSS CTXN2 CTXN3 CUX2 CXCL10 CXCL11 CXCL13 CXCL5 CXCL9 CXCR3 CXXC4 CYBB CYP11A1 CYP21A2 CYP2B6 CYP2C8 CYP2F1 CYP2W1 CYP4F22 CYP4F3 CYP4X1 CYTL1 CYYR1 DACH1 DAPL1 DAPP1 DCC DCDC1 DCLK1 DDX60 DEFB1 DEPTOR DGKK DHCR24 DHDH DHRS13 DHRS2 DHRS9 DHX58 DIO1 DIO2 DISP3 DKK1 DLG2 DLGAP2 DLX1 DLX2 DLX3 DMD DMRT3 DMRTC2 DNAI7 DNAJB13 DNAJC12 DNAJC5G DNALI1 DNASE2B DOCK2 DOCK8 DOK7 DPEP1 DPEP3 DPF1 DPP6 DPYSL4 DPYSL5 DRAXIN DRD2 DRD5 DSCAML1 DSG3 DTX1 DUOXA1 DUSP26 DUSP6 DYNC1I1 DYNLT4 EBF4 ECM1 EDAR EDARADD EDN1 EFCAB12 EGF EGFL6 EHF ELAPOR1 ELAVL3 ELFN2 ELOVL2 EMP1 ENO2 ENPP3 ENTPD2 ENTPD3 ENTPD8 EPGN EPHA4 EPHA5 EPHA7 EPHB1 EPHX4 EPSTI1 ERAP2 ERBB4 ERICH3 ERMN ERVV-2 ESPNL ESRRB ESRRG ETV1 ETV4 ETV5 ETV6 ETV7 EVA1C EXOC3L4 EYA1 EYA4 F2 FAIM2 FAM107A FAM117B FAM180A FAM181B FAM184B FAM221A FAM228A FAM3D FAM43B FAM47E-STBD1 FAM78B FAM81A FAM9C FASLG FAT2 FBLL1 FBXO39 FCAR FCGR3B FCRL1 FCRL2 FCRL5 FCRLA FER1L5 FEZF1 FFAR2 FGA FGD2 FGD5 FGF1 FGF19 FGF20 FGF21 FGF9 FGFR2 FGFR3 FGR FIBCD1 FKBP6 FLRT3 FLVCR2 FMO2 FMO3 FNDC1 FNDC5 FOLH1 FOLR3 FOXA1 FOXA3 FOXI1 FOXI2 FOXN4 FOXP2 FOXQ1 FPR2 FRMPD4 FRRS1L FSD1 FSIP2 FUT2 FUT3 FUT7 FXYD3 FXYD4 FXYD5 FYB1 FZD7 GAB2 GABRA4 GABRE GABRR1 GAL GAL3ST3 GALNT13 GALNT5 GALNT8 GAREM2 GARNL3 GAS2L2 GATA4 GATA5 GBGT1 GBP1 GBP3 GBP4 GBP5 GBP6 GBX2 GCM2 GDA GDAP1L1 GDF11 GDF15 GDF6 GDF7 GDPD2 GFI1B GFPT2 GFRA1 GFRA2 GFRA3 GGTLC2 GIPR GJB1 GJB2 GLP1R GLP2R GLRB GLS2 GLT1D1 GLYATL1 GLYATL1B GMNC GMPR GNG4 GNG7 GNLY GOLGA7B GP2 GP6 GPC1 GPC2 GPC3 GPM6A GPNMB GPR141 GPR153 GPR158 GPR15LG GPR17 GPR3 GPR31 GPR37L1 GPR55 GPR84 GPR87 GPRC5A GREM2 GRHL3 GRIA2 GRIK2 GRIK3 GRIN1 GRIN2A GRIN3B GRK1 GRM4 GRM5 GRM7 GRM8 GRPR GSDMC GSTA2 GTSF1 GUCA1A GYS2 GZMB H4C3 HAGHL HAS2 HCAR2 HECW1 HELZ2 HEPACAM2 HERC6 HEY1 HFE HFM1 HGFAC HHIP HHIPL2 HID1 HIF3A HLA-B HLA-C HLA-DMA HLA-DQA2 HLA-DRB1 HLA-DRB5 HLA-F HLA-G HMGA2 HMGCLL1 HMX1 HMX2 HNF4A HOXA10 HOXA13 HOXA2 HOXA3 HOXA4 HOXA5 HOXA6 HOXA7 HOXA9 HOXB4 HOXB5 HOXB6 HOXB9 HOXD4 HPCAL4 HPD HPGD HRCT1 HRH3 HRK HS3ST4 HS3ST6 HS6ST3 HSH2D HSPB3 HSPB8 HTR1D HTR2A HTR3A HTRA4 HYAL1 HYAL4 IAPP IBSP ICAM1 ID4 IDO1 IFI27 IFI35 IFI44L IFI6 IFIH1 IFIT1 IFIT1B IFIT2 IFIT3 IFITM1 IFITM3 IFNB1 IFNG IFNL1 IFNL2 IFNL3 IFT81 IGF2BP1 IGFBP1 IGFL1 IGFL2 IGFL3 IGLL1 IGLL5 IGLON5 IGSF21 IGSF5 IKBKE IL15 IL15RA IL17B IL17C IL18 IL1A IL1B IL1R2 IL1RAPL1 IL1RAPL2 IL1RN IL21R IL24 IL27 IL2RA IL31RA IL32 IL34 IL36G IL4I1 IL4R IL7R IMPG1 INA INAVA INKA2 INPP5F INSL4 INSM1 INSM2 IQCJ IQGAP2 IQSEC3 IRF4 IRF8 IRX6 ISL1 ITGA10 ITGA6 ITGA7 ITGA9 ITGB2 ITIH1 ITPRIPL2 IVL JOSD2 JPH2 JPH4 JSRP1 KBTBD12 KCNC1 KCNG1 KCNH3 KCNH5 KCNIP1 KCNJ11 KCNJ18 KCNJ5 KCNK13 KCNK15 KCNK2 KCNK9 KCNMB2 KCNN1 KCNN4 KCTD14 KIAA0319 KIAA0513 KIAA1549 KIAA2012 KIF19 KIF5A KIF5C KIR2DL1 KIR2DL3 KIR2DL4 KIR2DS4 KIR3DL1 KIR3DL2 KIRREL3 KISS1R KIT KLF14 KLF17 KLF6 KLHDC7A KLHDC7B KLHL13 KLHL14 KLHL23 KLHL30 KLHL38 KLK1 KLK10 KLK14 KLK6 KLK8 KLRC2 KNDC1 KPNA7 KPRP KRT14 KRT16 KRT17 KRT23 KRT3 KRT32 KRT33A KRT34 KRT38 KRT4 KRT6A KRT6B KRT75 KRT77 KRT78 KRT81 KRT85 KRTAP2-3 KRTDAP L1CAM LAG3 LAIR2 LAMA1 LAMP3 LAX1 LBP LCN2 LCNL1 LDHD LDLRAD1 LEFTY1 LEMD1 LGALS3 LGALS3BP LGALS9 LGALS9B LHFPL1 LHX1 LHX9 LIF LILRA5 LILRB1 LILRB2 LILRB4 LIN7A LIPJ LIX1 LMO1 LMO3 LONRF2 LRCH2 LRP4 LRP6 LRRC15 LRRC31 LRRC63 LRRC7 LRRC75A LRRIQ1 LRRN1 LRRN4 LRRTM3 LRTM2 LRTM3 LSAMP LTF LTK LUZP2 LY6D LY6E LY6G6C LY6H LYN LYNX1 LYZL2 MAB21L4 MAEL MAG MAGEA10 MAGEA8 MAGEB1 MAGEC2 MAJIN MAK MAL MANSC1 MAOA MAOB MAP2K6 MAP3K8 MAP6 MARCHF4 MARCO MAST1 MATN1 MATN3 MC4R MC5R MCHR1 MDK MEAK7 MEDAG MEFV MEGF11 MEI1 MEIS1 MEIS2 MELTF MEOX2 MESP1 MESP2 MET METTL21C METTL27 MIOX MISP MLC1 MLIP MLKL MLLT11 MLLT3 MLNR MME MMP1 MMP11 MMP12 MMP13 MMP16 MMP20 MMP28 MMP3 MMP7 MMP9 MNX1 MOG MOGAT2 MOK MORN5 MOV10L1 MPO MPPED1 MPPED2 MRGPRE MROH6 MS4A2 MSI1 MSTN MT1H MTMR7 MTURN MTUS2 MUC1 MUC12 MUC13 MUC15 MUC16 MUC19 MUC5AC MUC6 MUCL3 MVP MX1 MXRA5 MYB MYBL1 MYBPC2 MYEOV MYH1 MYH13 MYH2 MYL2 MYO7B MYOM3 MYOZ1 MYRIP MYT1 MZB1 NAGS NALCN NALF1 NANOG NANOS3 NARS2 NAT16 NAV3 NBEA NCAM1 NCCRP1 NCF1 NCR3LG1 NDRG1 NEB NEBL NEFL NEFM NELL2 NEUROG2 NFE2 NFIA NGF NGFR NIBAN3 NIM1K NKAIN1 NKAIN2 NKAIN3 NKG7 NKX1-2 NLGN1 NLGN3 NLGN4X NLRC5 NLRP10 NLRP11 NLRP2 NLRP6 NLRP7 NMNAT2 NNMT NOL4 NOTO NOTUM NPC1L1 NPFFR1 NPNT NPR3 NPTX1 NPTX2 NPY1R NQO1 NRAP NRCAM NREP NRG1 NRG3 NRN1 NRP2 NRSN1 NRTN NRXN1 NSG2 NT5C1B NT5DC4 NT5E NTF3 NTF4 NTNG1 NTRK3 NUDT10 NUGGC NUP210L NWD2 NXPH2 NXPH4 OAS1 OAS2 OAS3 OASL OLFM1 OLFM3 OLFM4 OPRK1 OR1L8 OR2I1 OR7A5 OR8G5 ORM1 ORM2 OTOGL OTP OTX1 OXGR1 P2RX1 P2RX2 P2RX5 P2RX7 P2RY10 P2RY2 P2RY6 P4HA2 PACSIN1 PADI1 PADI3 PAEP PAGE2 PAK1 PAK5 PALM3 PAPLN PAPPA PARP10 PARP14 PARP15 PARP9 PAX9 PCDH20 PCDHA6 PCDHB11 PCDHGA9 PCED1B PCSK2 PDCD1 PDE11A PDE4A PDE5A PDE6A PDGFB PDIA2 PDZD4 PDZK1IP1 PELI2 PENK PERM1 PEX5L PFKP PGBD5 PGCKA1 PGLYRP3 PGM5 PHF21B PI3 PIANP PIGR PIK3C2G PIP PIP5K1B PIRT PITX1 PKD1L2 PKDCC PKIA PKNOX2 PLA2G1B PLA2G2D PLA2G2F PLA2G4A PLA2G4E PLAAT2 PLB1 PLCB1 PLCD1 PLCL1 PLCZ1 PLEK PLEKHA2 PLEKHG7 PLEKHN1 PLET1 PLP1 PLSCR1 PLXNA4 PMP2 PMP22 PNCK PNLIPRP3 PNMA8A PNOC POLR2F POMC POU2AF2 POU2AF3 POU2F3 POU3F2 POU3F3 POU6F2 PPBP PPM1E PPP1R16B PPP1R1A PPP1R36 PRDM16 PRDX1 PRF1 PRH2 PRKCB PRLR PROKR2 PRR15L PRR27 PRR36 PRR4 PRRT3 PRRT4 PRSS35 PRSS50 PRTN3 PSAPL1 PSG4 PSG5 PSG9 PSMB8 PSMB9 PSORS1C1 PSORS1C2 PSTK PTGDS PTGER2 PTGES PTGFR PTH2R PTK6 PTN PTPN5 PTPRC PTPRN2 PTPRQ PTPRT PTTG2 PURG PVALB PYROXD2 QPCT QRICH2 QSOX1 RAB11FIP1 RAB27A RAB38 RAB39B RAB42 RAB9B RAC2 RAET1E RAET1L RAMACL RAP1GAP RARRES1 RASGEF1A RASGRF1 RASGRP3 RASSF6 RBP1 RCSD1 RDH10 REG1A RELN RERGL RFLNA RGS20 RGS4 RGS5 RGS7 RGS7BP RHBDL3 RHEX RHOV RIC3 RIGI RIMBP2 RIN1 RIPK3 RNASE10 RNASE7 RND2 RND3 RNF133 RNF152 RNF157 RNF186 RNF222 RNF223 RORC RP1 RSAD2 RSF1 RSPH4A RSPO1 RTL9 RTP3 RTP4 RUFY4 RXRG RYR2 S100A10 S100A12 S100A14 S100A16 S100A4 S100A6 S100A8 S100A9 S100P SAA1 SAA2 SAA2-SAA4 SAA4 SACK1E SAGE1 SALL2 SAMD5 SAMD9 SAMD9L SARM1 SATB1 SATL1 SAXO5 SBK1 SBSN SCD SCEL SCG3 SCGB1A1 SCGB3A1 SCGB3A2 SCGN SCN1A SCN3A SCN3B SCN4B SCN9A SCNN1B SCNN1G SCRT2 SDC1 SECTM1 SEMA6C SERPINA1 SERPINA3 SERPINA5 SERPINB1 SERPINB13 SERPINB2 SERPINB3 SERPINB4 SERPINB7 SERPING1 SETBP1 SEZ6 SFN SH3BGRL2 SH3GL2 SH3GL3 SHD SHH SHISA2 SHISA3 SHISAL2B SIGLEC1 SIGLEC10 SIGLEC5 SIRPB1 SIX1 SIX6 SLAIN1 SLAMF7 SLAMF8 SLC12A2 SLC13A5 SLC14A1 SLC15A1 SLC15A3 SLC16A10 SLC16A3 SLC16A9 SLC17A6 SLC17A8 SLC18A1 SLC18A2 SLC1A2 SLC23A1 SLC25A21 SLC25A29 SLC26A5 SLC26A9 SLC27A6 SLC28A1 SLC2A12 SLC2A6 SLC30A3 SLC30A4-AS1 SLC30A8 SLC35F1 SLC35F3 SLC38A3 SLC39A2 SLC44A4 SLC45A2 SLC4A10 SLC4A4 SLC4A8 SLC52A1 SLC5A1 SLC5A11 SLC5A5 SLC5A8 SLC6A2 SLC6A20 SLC7A14 SLC7A3 SLC7A7 SLC7A9 SLC9C2 SLCO3A1 SLCO5A1 SLFN5 SLN SLPI SMAD9 SMCO2 SMIM31 SMIM5 SMPX SMR3A SMR3B SMTNL1 SMTNL2 SNAP25 SNPH SNX20 SNX22 SOBP SOD2 SOHLH2 SOWAHB SOX21 SOX5 SP7 SP9 SPAAR SPAG6 SPANXB1 SPATA16 SPATA31G1 SPDEF SPDYC SPINK4 SPMIP2 SPMIP5 SPMIP8 SPOCK3 SPP1 SPRR1A SPRR1B SPRR2A SPRR2D SPRR2E SPRR3 SPTSSB SPX SSTR1 ST18 ST6GALNAC2 ST6GALNAC5 ST8SIA2 STAG3 STAT1 STATH STEAP1B STK10 STK32A STK32B STK39 STOX1 STUM STX11 STX19 STXBP5L SULT1C4 SULT1E1 SUSD2 SUSD3 SUSD4 SV2B SV2C SYCE2 SYCP1 SYCP2L SYN1 SYN3 SYNPR SYT14 SYT15 TAC3 TAF7L TAGAP TAGLN3 TAP1 TAP2 TAS2R14 TASL TBC1D3D TBX18 TBX21 TBX4 TCHHL1 TDO2 TDRD12 TDRD9 TERT TEX101 TEX11 TEX14 TF TFAP2B TFAP2E TFDP3 TFEC TFF3 TFPI TGFBI TGM1 TGM2 TH THEM5 THEMIS2 THSD7A TIMD4 TINCR TLCD2 TLE2 TLR2 TM4SF19 TM4SF4 TM7SF2 TMEFF1 TMEM100 TMEM108 TMEM121B TMEM130 TMEM132E TMEM139 TMEM151A TMEM151B TMEM163 TMEM176A TMEM176B TMEM179 TMEM184A TMEM200C TMEM221 TMEM238L TMEM252 TMEM270 TMEM272 TMEM35A TMEM45A TMEM52B TMEM61 TMEM64 TMEM72 TMEM92 TMIE TMPRSS3 TMPRSS6 TMSB15A TMTC1 TMX4 TNF TNFRSF17 TNFRSF19 TNFRSF9 TNFSF10 TNFSF11 TNFSF13B TNFSF9 TNIP3 TNN TNNC1 TNNC2 TNNI3 TNNT2 TOGARAM2 TP73 TPM1 TRABD2A TRAF4 TRAT1 TREML2 TRIB2 TRIM22 TRIM7 TRIM9 TRPM3 TRPM8 TSPAN7 TSPAN8 TSPEAR TTBK1 TTC16 TTC39A TTC6 TTLL7 TUBB4A TYMP UBASH3B UBD UBE2L6 UBE2QL1 UBE2U UBL4B UGT1A6 UGT1A7 UGT2B28 UGT2B7 UNC13D UNC80 UNC93A UNC93B1 UPK3B UPP2 USH1G USP43 USP44 USP6 UTS2R VAT1L VGLL3 VIPR2 VNN1 VNN2 VRTN VSIG1 VSIG2 VSIR VSTM5 VWA2 VWA3B VWA5B2 VWA7 VXN WARS1 WDFY4 WDR87 WFDC10B WFDC12 WFDC3 WFDC5 WNT11 WNT7B WNT8B WNT9A WT1 XAF1 XAGE2 XCL2 XCR1 XIRP1 XKR5 ZBBX ZBED2 ZBP1 ZBTB8B ZC3H11D ZC3H12A ZCCHC12 ZCCHC18 ZDHHC19 ZFHX3 ZFP57 ZFR2 ZG16B ZMAT4 ZNF208 ZNF219 ZNF365 ZNF491 ZNF541 ZNF560 ZNF716 ZNF737 ZNF831 ZP2

Column: 41598_2018_29992_MOESM5_ESM.xlsx-up_1-Unnamed_1
Caption: or downregulated (down_1, down_2, and down_3) in each of the three clusters (Supplementary Table **S4**)  Table S4
Genes (199): ABCA4 ACAN ACOD1 ACSL6 ACTA1 ACTL8 ADRA1B AKT3 ALDH1B1 ALPP AMDHD1 ANKRD1 APOBEC3B BARX1 BCL2A1 BLACAT1 BMP6 C11orf86 C1orf105 C6orf15 CALB2 CALCB CCDC166 CCL7 CCL8 CCNI2 CCNP CD300E CDHR1 CHI3L1 CHI3L2 CHST4 CLDN16 CNMD CNTNAP4 CRYAB CXCL10 CXCL11 CXCL5 CYP2F1 DAPP1 DHDH DLX3 DSG3 EDN1 ERVV-2 FAM107A FAM180A FGF21 FOXA3 FOXQ1 FXYD4 GAL GBP1 GBP5 GDA GDPD2 GPR37L1 GPR55 GSTA2 HLA-F HLA-G HRCT1 HSPB3 HTR1D HYAL4 IAPP ICAM1 IDO1 IFIH1 IFNB1 IFNG IFNL1 IFNL2 IFNL3 IGLON5 IL1R2 IL2RA IL32 IL34 IL36G INSL4 KCNG1 KCNJ18 KCNK9 KIF19 KLHDC7B KLHL30 KLHL38 KLK1 KLK10 KLK14 KLK6 KLK8 KRT16 KRT23 KRT3 KRT34 KRT38 KRT4 KRT77 KRT81 KRT85 KRTAP2-3 KRTDAP L1CAM LAMP3 LEMD1 LIF LMO1 LRRN4 LY6D LY6G6C MAGEA10 MAGEB1 MARCO MESP2 MMP20 MMP7 MOG MRGPRE MT1H MUC15 MUC16 MX1 MYBL1 MYBPC2 MYEOV MYOZ1 NFE2 NIM1K NKX1-2 NLRP10 NLRP7 NOTUM NPR3 NT5DC4 OPRK1 OR2I1 PGBD5 PLA2G4A PLCD1 PROKR2 PSG9 PSORS1C2 PTPRQ QPCT RASGEF1A RDH10 REG1A RHEX RIC3 RNASE10 RNF222 RSPO1 RTP3 RTP4 S100P SCEL SCGB3A2 SERPINB7 SLC13A5 SLC15A1 SLC26A9 SLC27A6 SLC28A1 SLC38A3 SLC52A1 SLC6A2 SOX21 SP7 SPAAR SPDYC ST6GALNAC5 TAP1 TAP2 TBX4 TDRD12 TGM1 TINCR TM4SF4 TMEM139 TMEM151A TMEM72 TMPRSS3 TNF TNFSF13B TNNC1 TNNT2 TRPM8 UBD UNC93A VWA5B2 VWA7 VXN WDR87 WNT11 XAGE2 ZFP57

Column: 41598_2018_29992_MOESM5_ESM.xlsx-down_1-Unnamed_1
Caption: or downregulated (down_1, down_2, and down_3) in each of the three clusters (Supplementary Table **S4**)  Table S4
Genes (345): ABCA12 ABCC12 ABCC8 ABCG2 ACADSB ACSM3 ACTL6B ADAMTS18 ADARB2 ADGRB2 ADGRB3 ADGRD2 ADH4 AFP AGR2 AGXT AK5 AKAP14 AKR1C2 ALAS2 ALB ANKRD29 ARSH ASB11 ASIC2 ASTN2 ASXL3 ATP1A2 B3GALT1 BCL2 BEND5 BEX1 BPIFB2 BSN C14orf132 C16orf89 C1QTNF3 CA10 CACNG8 CAMK2B CAMK2N2 CATSPERB CCDC141 CCDC148 CCDC160 CCDC177 CDH12 CDH4 CDH8 CECR2 CFAP276 CFAP43 CFAP46 CFAP57 CHAD CHN2 CHRNA3 CHRNB2 CITED1 CLCA4 CLDN10 CLDN19 CNGB3 CNTN1 COL4A6 COX6B2 CRYBA2 CRYM CSMD3 CSRNP3 CTNNA2 CTXN3 CUX2 CYP21A2 CYP4X1 CYTL1 DACH1 DAPL1 DCLK1 DEPTOR DGKK DHRS2 DISP3 DKK1 DLG2 DLGAP2 DLX1 DMD DMRTC2 DNAI7 DNAJC12 DNALI1 DNASE2B DPEP3 DSCAML1 DUSP6 EBF4 EDARADD EFCAB12 EGF ELAPOR1 ELFN2 ENPP3 EPHA4 EPHA5 ERBB4 ERICH3 ESRRB ESRRG ETV1 FAIM2 FAM184B FBLL1 FER1L5 FEZF1 FGD5 FGF20 FLRT3 FOXA1 FRRS1L FSIP2 GABRR1 GAL3ST3 GALNT8 GATA4 GCM2 GDAP1L1 GFRA1 GJB1 GLRB GLYATL1 GLYATL1B GRIA2 GRIK2 GRIK3 GRIN1 GRM4 GRM5 GRM7 GRM8 GRPR HEPACAM2 HEY1 HHIP HID1 HMGA2 HMX1 HOXA13 HOXA2 HOXA5 HOXA6 HOXA7 HOXA9 HPGD HS6ST3 IGSF21 IL1RAPL1 IL1RAPL2 INSM1 INSM2 IQCJ IQGAP2 ISL1 ITGA7 JPH4 KCNC1 KCNJ11 KCNMB2 KCNN1 KIAA0319 KIAA2012 KIF5C KLHDC7A KLHL13 KLHL14 KRT32 LGALS9B LHFPL1 LHX9 LIN7A LIPJ LONRF2 LRRC31 LRRC75A LRRTM3 LTK LUZP2 MAK MAOA MEDAG MEGF11 MEIS1 MEIS2 MEOX2 MMP16 MNX1 MORN5 MPPED1 MUC19 MUC6 MYOM3 MYRIP NALF1 NAV3 NBEA NEB NFIA NGFR NKAIN1 NKAIN3 NLGN1 NLGN4X NLRP11 NOTO NPC1L1 NPNT NPTX1 NPTX2 NRCAM NRG1 NRXN1 NSG2 NT5C1B NTNG1 NUDT10 NUP210L NWD2 NXPH2 OLFM1 OLFM3 PAK5 PAX9 PCDH20 PCSK2 PDE11A PDZD4 PEX5L PGCKA1 PGM5 PHF21B PIANP PIK3C2G PIP PIP5K1B PKIA PKNOX2 PLCZ1 PLEKHG7 PNCK PPP1R1A PRDM16 PRDX1 PRH2 PRLR PRRT4 PRSS35 PTN PTPN5 PTPRN2 PTPRT PURG RELN RERGL RGS5 RHBDL3 RNF133 RNF157 RNF186 RTL9 RXRG SAMD5 SCGB3A1 SCGN SCN3A SCN3B SCN4B SERPINB13 SETBP1 SEZ6 SHD SHISA3 SIX1 SIX6 SLC12A2 SLC14A1 SLC18A2 SLC1A2 SLC25A21 SLC26A5 SLC30A3 SLC30A8 SLC44A4 SLC45A2 SLC4A10 SLC4A4 SLC4A8 SLC5A1 SLC5A8 SLC7A3 SMIM31 SNPH SOHLH2 SPATA16 SPATA31G1 SPDEF SPOCK3 SPTSSB SPX SSTR1 ST8SIA2 STK32B STX19 STXBP5L SULT1E1 SV2C SYCP1 SYNPR TAF7L TFAP2B TFF3 TFPI THSD7A TM7SF2 TMEM121B TMEM221 TMEM238L TMPRSS6 TMTC1 TSPAN7 TSPAN8 TSPEAR TTBK1 TTC6 TTLL7 UGT2B28 UGT2B7 UPP2 VSIG2 VWA2 ZBBX ZCCHC12 ZFHX3 ZMAT4 ZNF737 ZP2

Column: 41598_2018_29992_MOESM5_ESM.xlsx-down_2-Unnamed_1
Caption: or downregulated (down_1, down_2, and down_3) in each of the three clusters (Supplementary Table **S4**)  Table S4
Genes (366): A2ML1 AARD ABCA13 ABTB2 ACR ACSL6 ACTG2 ACTR3B ALKAL1 ALKAL2 ALX3 ANKLE1 ANKRD35 ANKRD7 ANP32E ANTXRL ANXA8L1 APCDD1L AQP6 ARHGEF9 ARL9 ART3 ASB12 ASNS ASPNAT ATP6V1B1 ATP6V1C2 B4GALNT3 BARX2 BCHE BMPR1B BPI BSND C11orf86 C1QL2 C2CD4D C4orf51 C5orf46 CA6 CAMKV CCDC185 CCK CCKBR CCNA1 CCNE1 CDKN2A CHI3L2 CHIA CHMP4C CHRM3 CHST5 CIART CLDN6 CLEC2L CMTM5 COBL COL11A2 COL19A1 COL22A1 COL27A1 COL28A1 COL2A1 COL9A1 COL9A2 COL9A3 CRABP1 CSPG4 CT83 CYB5R2 CYP27C1 DDN DEUP1 DGAT2 DLL3 DLX5 DLX6 DMRT1 DNAH17 DNER DNMT3L DRC9 DSC2 DSG1 DSG2 DUSP9 DYDC1 DYDC2 E2F5 EDAR ELAVL2 ELF5 ELN ELOVL3 ELOVL4 EN1 ENPP6 EPHX3 ERAS ESX1 ESYT3 ETV3L EXTL1 F11 FADS6 FAM131C FAM163B FAM171A1 FANCE FBN3 FBXO17 FDCSP FETUB FGF9 FGFBP2 FIGLA FKBP6 FNDC7 FOXC1 FOXD3 FOXI3 FOXM1 FRMD3 FSD1 FUT5 FZD9 GABBR2 GABRP GASK1A GFRA3 GFY GGTLC3 GJA3 GJD4 GLDC GPR12 GPR156 GPR83 GPRIN2 GRB14 HACD1 HBQ1 HMGA1 HMSD HORMAD1 HRK IDI2 IGSF23 IL12RB2 IRX1 ITGA10 IZUMO1R IZUMO2 KANK4 KCNB2 KCNE5 KCNH2 KCNH8 KCNJ4 KCNK5 KCNQ4 KCNQ5 KIAA1549L KIAA1755 KIF18B KIF1A KIFC1 KLHL34 KLRG2 KRT38 KRT83 KRT9 KRTAP5-10 L3MBTL4 LCTL LEFTY2 LEMD1 LGR6 LHX3 LOXL4 LPO LRRC14B LRRC34 LYZL1 LZTS3 MAGEB4 MAGED4 MAGED4B MAP2 MAP3K21 MAPK15 MAPK4 MAT1A MATN4 MBOAT1 MEIG1 MELTF MFGE8 MFSD6L MIA MLC1 MMP20 MOG MORN3 MPZ MSI1 MSLN MTBP MYH14 MYO3A MYOZ1 NCAN NMU NOL4 NPM3 NPPC NR1I2 NR2E1 NR5A1 NRTN NUF2 OCA2 OLAH OLIG2 OSR1 OTX1 OXGR1 PAH PAPSS1 PAX6 PCARE PDIA2 PEG3 PGPEP1L PKP1 PLEKHB1 PLEKHG6 PM20D2 PNMA3 PNMA6A POLR2F POM121L2 POU4F1 POU5F1 PPM1E PPP1R14C PRDM13 PRELID3A PRELP PRKX PRSS1 PRSS12 PRSS3 PRSS33 PRTFDC1 PSAT1 PSMA8 PTPN20 QPCT RAD21 RASD2 RASGEF1C RASGRP1 RASSF10 RCOR2 RGMA RGR RGS9 RLBP1 RND2 RNF150 RNF182 RNF225 ROPN1 ROPN1B RPRM RPRML RRM2 RSPO4 RUMY3 RXFP4 RYR1 S100A1 SCG3 SCUBE3 SEC14L4 SEPTIN3 SERPINB7 SFRP1 SFT2D2 SHC4 SIM1 SIX3 SLC22A16 SLC25A47 SLC60A1 SLC6A15 SLC6A19 SLCO1A2 SLCO1B3 SLCO4C1 SLITRK1 SLITRK2 SMTNL2 SNAP91 SNX22 SOX30 SOX6 SOX8 SPACDR SPHKAP SPIB SRSF12 STAC TAF4B TAFA3 TBR1 TBX19 TCF7L1 TCP11 TDRD5 TEX55 TFCP2L1 TLX1 TMCC2 TMEFF1 TMEM158 TMEM213 TMEM52 TMPRSS5 TMSB15B TNFRSF11B TNRC6A TRIM2 TRIM43 TRIM51 TRPM6 TRPV3 TSPAN12 TSPAN19 TSPAN33 TSPOAP1 TTLL2 TTLL4 TTYH1 TUB TUBB2B TUNAR UCHL1 UGT8 USH1C VANGL2 VGLL1 VN1R5 VRTN VSTM5 VXN WFIKKN2 WIF1 XK ZFP42 ZIC1 ZNF280B ZNF385C ZNF488 ZNF695 ZP4

Column: 41598_2018_29992_MOESM5_ESM.xlsx-up_3-Unnamed_1
Caption: or downregulated (down_1, down_2, and down_3) in each of the three clusters (Supplementary Table **S4**)  Table S4
Genes (293): A3GALT2 ABCG5 ADAMTS19 ADAMTS3 ADD2 ADGRB3 ADGRG2 AIPL1 AKAP19 ALDOB ALK ALKAL2 ALX3 AMER2 ANKRD45 ANO2 APOBEC1 AQP2 AQP5 AQP6 ARHGEF33 ARSL ATCAY ATOH7 ATP4B ATP6V1G2 ATRNL1 AVPR1B B3GAT2 BARHL2 BCL11A BCL2 BEND4 BPIFB3 BRINP2 BRME1 C10orf90 C12orf56 C1orf146 C3orf70 CACNA1B CADM1 CAVIN4 CCDC3 CDH2 CENPV CFAP65 CFAP91 CHRM3 CHRNE CLDN6 CLUL1 CMTM5 CNDP1 CNIH2 COCH COL9A1 CRIP3 CTNNA3 CXXC4 CYYR1 DAPL1 DHRS13 DLX2 DMRT3 DNAJB13 DNAJC5G DOK7 DPP6 DPYSL5 DRAXIN DRD2 DRD5 DYNC1I1 EDAR EHF ELAVL3 ELOVL2 ENO2 ENTPD2 EPHA7 EPHB1 EPHX4 ERMN ESPNL ETV4 ETV5 ETV6 FAM117B FAM181B FAM3D FAM81A FGF9 FGFR2 FKBP6 FNDC5 FOLH1 FOXI1 FOXN4 FSD1 FZD7 GAB2 GAL3ST3 GALNT13 GAREM2 GFI1B GFRA2 GFRA3 GLP1R GMPR GNG4 GNG7 GPC2 GPM6A GRK1 GYS2 HFM1 HIF3A HMGCLL1 HMX2 HOXA3 HRH3 HRK ID4 IMPG1 INA INPP5F IQSEC3 ITGA10 ITGA6 ITGA7 ITGA9 KCNIP1 KCNK2 KCNMB2 KCNN1 KCNN4 KCTD14 KIAA1549 KIF5A KIRREL3 KIT KLHL23 KRT33A LAMA1 LEFTY1 LIX1 LMO3 LRP6 LRRIQ1 LRRN1 LRTM2 LRTM3 LY6H MAGEA8 MANSC1 MAST1 MATN1 MC4R MC5R MELTF METTL21C MLC1 MLLT11 MOK MOV10L1 MPO MPPED2 MSI1 MSTN MTMR7 MTUS2 MYB MYT1 NALCN NARS2 NEUROG2 NOL4 NPFFR1 NRAP NRCAM NRG3 NRTN NTF3 NTRK3 NWD2 OR7A5 OTOGL OTP OTX1 OXGR1 PACSIN1 PAK1 PCSK2 PDIA2 PEX5L PIRT PLA2G1B PLP1 PNMA8A POLR2F POMC POU2AF3 POU2F3 POU3F2 POU3F3 POU6F2 PPM1E PPP1R1A PRR36 PRR4 PRSS50 PSTK PTH2R QRICH2 QSOX1 RAB9B RBP1 RELN RFLNA RGS7BP RND2 RNF152 RSF1 RYR2 SAXO5 SBK1 SCG3 SCRT2 SEMA6C SH3GL2 SH3GL3 SLAIN1 SLC12A2 SLC14A1 SLC16A10 SLC35F1 SLC35F3 SLC4A10 SLC5A11 SLC6A20 SLC9C2 SLCO5A1 SMR3A SMR3B SMTNL2 SNX22 SOX5 ST18 STAG3 STEAP1B STK32A STUM SULT1C4 SUSD4 SV2B SYCP2L TAC3 TAF7L TAGLN3 TERT TEX101 TEX14 TLE2 TMEFF1 TMEM100 TMEM108 TMEM132E TMEM151B TMEM200C TMEM272 TMEM35A TMEM52B TMSB15A TMX4 TRAF4 TRIM9 TUBB4A UBE2QL1 UBE2U UBL4B UNC80 USP44 USP6 VRTN VSTM5 WNT8B ZBTB8B ZCCHC12 ZCCHC18 ZFR2 ZG16B ZNF560

Column: 41598_2018_29992_MOESM5_ESM.xlsx-down_3-Unnamed_1
Caption: or downregulated (down_1, down_2, and down_3) in each of the three clusters (Supplementary Table **S4**)  Table S4
Genes (560): ABCC11 ABCC2 ABLIM3 ACOX2 ACSL5 ADAM9 ADAMDEC1 ADAMTS8 ADAMTSL4 ADAMTSL5 ADAP1 ADGRE1 ADGRE3 ADGRF4 ADGRG5 ADRB2 AGT AGTR1 AHNAK2 AIM2 AKR1B10 AKR1B15 ALOX15 ALOX15B ALPP ALS2CL AMZ1 ANPEP ANXA2 ANXA3 ANXA8 APOB APOBEC3D APOL1 APOL3 APOL5 APOL6 AQP3 ARHGAP40 ARHGAP45 ARL11 ARPC1B ART4 ARTN ASPG ATP10A ATP1A4 ATP8B3 ATP8B4 AZU1 B2M B4GALNT2 BCAS1 BHLHE22 BPIFB1 BST2 C3 C3orf80 C4A C4B C4BPA C8orf89 CABP4 CACNG1 CACNG4 CALML3 CALN1 CAPN8 CARD11 CARD18 CASP1 CASP14 CASP5 CATSPER1 CCDC68 CCL2 CCL24 CCL28 CCL3 CCL3L3 CCL4L1 CCL5 CCN4 CCR1 CCR2 CCR3 CCR6 CD19 CD22 CD244 CD274 CD38 CD7 CD79A CD79B CDC42EP5 CDH16 CDSN CDX1 CEACAM3 CEACAM4 CEACAM5 CEACAM6 CEACAM7 CFAP74 CFB CHL1 CHST15 CHST8 CIBAR2 CLCN1 CLDN1 CLDN14 CLEC17A CLEC4G CLIC3 CLNK CLU CMKLR2 CNGB1 COL11A1 COL23A1 COL6A1 COL6A2 COL6A5 COX7B2 COXFA4L3 CPN2 CPNE4 CPPED1 CPZ CRAT CRCT1 CREB3L3 CRIP1 CRYBA4 CSF1R CSF2RB CSF3R CST6 CTSS CXCL13 CXCR3 CYBB CYP2B6 CYP4F22 CYP4F3 DDX60 DEFB1 DHCR24 DHRS9 DIO1 DIO2 DOCK2 DOCK8 DPEP1 DUOXA1 DYNLT4 ECM1 EGFL6 EPGN EPSTI1 ERAP2 EYA4 FAM47E-STBD1 FAM9C FAT2 FBXO39 FCAR FCGR3B FCRL1 FCRL2 FCRL5 FCRLA FFAR2 FGA FGD2 FGF1 FGR FIBCD1 FMO3 FOXI2 FRMPD4 FUT2 FUT3 FUT7 FXYD3 FXYD4 FXYD5 FYB1 GABRE GAS2L2 GATA5 GBP3 GBP5 GBP6 GDF15 GDF6 GDF7 GGTLC2 GIPR GJB2 GLP2R GNLY GOLGA7B GP2 GP6 GPNMB GPR141 GPR15LG GPR17 GPR87 GPRC5A GREM2 GRIN3B GSDMC GTSF1 GUCA1A GZMB HAS2 HCAR2 HECW1 HELZ2 HHIPL2 HLA-DMA HLA-DQA2 HLA-DRB1 HLA-DRB5 HNF4A HOXB4 HOXB5 HOXB6 HOXB9 HPD HS3ST6 HSH2D HSPB8 HTR2A HTR3A HTRA4 HYAL1 IFI27 IFI35 IFIT1B IFIT3 IFITM1 IFITM3 IGF2BP1 IGFBP1 IGFL1 IGFL2 IGFL3 IGLL1 IGLL5 IL15 IL15RA IL17B IL17C IL18 IL1A IL1B IL1RN IL21R IL24 IL27 IL31RA IL4R IL7R IRF4 IRF8 ITGB2 ITIH1 ITPRIPL2 IVL JOSD2 JPH2 JSRP1 KCNJ5 KCNK13 KCNK15 KIAA0513 KIR2DL4 KIR2DS4 KIR3DL1 KIR3DL2 KISS1R KLRC2 KNDC1 KPNA7 KRT17 KRT4 KRT6A KRT75 KRT78 LAX1 LBP LCNL1 LDHD LDLRAD1 LGALS3 LGALS3BP LGALS9 LHX1 LILRA5 LILRB1 LILRB2 LILRB4 LRRC15 LSAMP LTF LY6D LYZL2 MAB21L4 MAG MAGEC2 MAOB MAP3K8 MATN3 MCHR1 MEFV MEI1 MESP1 MET METTL27 MISP MLIP MLKL MME MMP1 MMP11 MMP13 MMP28 MMP3 MMP9 MOGAT2 MROH6 MS4A2 MUC1 MUC12 MUCL3 MVP MXRA5 MYH1 MYH13 MYH2 MYL2 MYO7B MZB1 NCCRP1 NCF1 NEFL NEFM NIBAN3 NKG7 NLRP6 NLRP7 NNMT NQO1 NTF4 NUGGC OAS1 OAS2 OLFM4 OR8G5 ORM1 ORM2 P2RX1 P2RX2 P2RX5 P2RY10 P2RY2 P2RY6 P4HA2 PADI1 PADI3 PAEP PAGE2 PAPLN PAPPA PARP14 PARP15 PCDHA6 PCDHGA9 PCED1B PDE4A PDZK1IP1 PENK PERM1 PI3 PIGR PKDCC PLA2G2D PLA2G2F PLA2G4E PLAAT2 PLB1 PLEK PLEKHA2 PLET1 PLXNA4 PNLIPRP3 PNOC PPBP PRF1 PRKCB PRR15L PRTN3 PSAPL1 PSG4 PSG5 PSG9 PSORS1C1 PTGDS PTGER2 PTGES PTK6 PTPRC PVALB RAB11FIP1 RAC2 RAET1E RARRES1 RCSD1 RGS20 RGS4 RGS7 RIMBP2 RIN1 RIPK3 RNASE7 RNF223 RORC RSAD2 RSPO1 S100A12 S100A16 S100A6 S100A8 S100A9 S100P SAA1 SAA2 SAA2-SAA4 SACK1E SAGE1 SAMD9 SAMD9L SBSN SCD SCGB1A1 SCN1A SCNN1B SDC1 SECTM1 SERPINA1 SERPINA3 SERPINA5 SERPINB1 SERPINB2 SERPINB3 SERPINB4 SERPING1 SFN SHH SIGLEC1 SIGLEC10 SIRPB1 SLAMF7 SLAMF8 SLC15A3 SLC16A3 SLC18A1 SLC23A1 SLC30A4-AS1 SLC5A5 SLC7A7 SLCO3A1 SLPI SMTNL1 SNX20 SPAG6 SPANXB1 SPINK4 SPMIP5 SPMIP8 SPP1 SPRR1A SPRR1B SPRR2A SPRR2D SPRR2E SPRR3 STK10 SUSD2 SUSD3 SYT15 TAGAP TASL TBC1D3D TBX18 TBX21 TCHHL1 TDO2 TDRD9 TEX11 TF TFDP3 TFEC TGFBI TGM2 TIMD4 TLCD2 TM4SF19 TMEM130 TMEM184A TMEM270 TMEM45A TMEM92 TNFRSF17 TNFRSF9 TNFSF10 TNFSF11 TNFSF9 TNIP3 TNN TPM1 TRABD2A TRAT1 TREML2 TRIM22 TRIM7 TTC16 TTC39A TYMP UGT1A6 UGT1A7 UTS2R VGLL3 VIPR2 VNN1 VNN2 VSIR VWA3B WDFY4 WFDC10B WFDC12 WFDC3 WFDC5 WNT7B WT1 XAF1 XCL2 XCR1 XIRP1 ZBED2 ZBP1 ZC3H12A ZNF365 ZNF716 ZNF831
